Paper: PMC10553320
Gene lists read by software from the paper's tables and supplementary files (Rummagene). Names were converted to human gene symbols, whatever the organism studied; row order is not kept.

Column: pone.0292068.s005.xlsx-Suppl_T7-Unnamed_7; pone.0292068.s005.xlsx-Suppl_T8-Unnamed_7; pone.0292068.s005.xlsx-Suppl_T9-Unnamed_7
Caption: S1 Table in **S1 Data**  Replication of GWAS findings from for substance use related phenotypes in PLWH within and across ancestries.(XLSX)  Click here for additional data file
Genes (5): ZNF704, SMG6, NCAM1, CADM2, SDK1
